Gene lists read by software from the paper's tables and supplementary files (Rummagene). Names were converted to human gene symbols, whatever the organism studied; row order is not kept.

Genes (8): C12orf57 C2 C3 C4A C5 C6 C7 C9
Column: srep42910.nxml--Index
Caption: **Table 1**  Experimental data setsC1C2C3C4C5C6C7C8C9C10C11C12

Paper: PMC5314380
